Paper: PMC3820750
Gene lists read by software from the paper's tables and supplementary files (Rummagene). Names were converted to human gene symbols, whatever the organism studied; row order is not kept.

Column: pntd.0002532.s007.xlsx-ingenuity-network-Unnamed_1
Caption: Gives information on real-time PCR experiments. All primers used are listed, their concentration, annealing temperature and efficiency given. A second data-sheet shows the functional grouping of selected genes and summarizes results from microarray, SuperSAGE and real-time PCR.(XLSX)  Click here for additional data file
Genes (17): NODAL, ELOVL7, FSTL1, SH3GLB1, ITGB1, TREM1, ACVR1B, FST, SRC, FBXO32, LIMS2, DDC, TAF4B, PCDH9, DIP2A, GSN, ACVR2A
